Gene lists read by software from the paper's tables and supplementary files (Rummagene). Names were converted to human gene symbols, whatever the organism studied; row order is not kept.

Genes (804): AARS1 ABI3BP ACAA1 ACBD5 ACLY ACO1 ACTA1 ACTG1 ACTN1 ACTN4 ACTR3 ACTRT1 ADAM10 ADAM9 ADH1C ADH5 AEBP1 AGRN AHCY AHNAK AIMP1 AK1 ALCAM ALDH1A1 ALDH1A3 ALDH2 ALDH9A1 ALDOA ALDOB AMPD2 ANGPTL2 ANGPTL4 ANP32D ANPEP ANTXR2 ANXA1 ANXA2 ANXA5 ANXA6 ANXA7 AOC3 AP2A1 AP2B1 APCS APEX1 APMAP APOB APOC2 APOC3 APP ARAP1 ARF1 ARF4 ARF6 ARFGEF2 ARFIP1 ARHGDIA ARPC1B ARPC2 ARPC4 ART4 ASAP2 ASNS ASPH ATN1 ATP1A1 ATP2A2 ATP2B1 ATP2B4 ATP5F1A ATP5F1B ATP5F1C ATP5ME ATP5PD ATP7B ATRN B2M BAG2 BAHCC1 BANF1 BASP1 BAX BBC3 BCAP29 BCO1 BGN BHMT BMP1 BMP7 BPIFA3 BRK1 BSG C1QTNF1 C1R C1S C2 C3 C5 C8B C9 CACNA1F CACNA2D1 CAD CALD1 CALM3 CALR CALU CAND1 CANX CAP1 CAPNS1 CAPZB CASK CAV1 CAVIN1 CCAR2 CCDC127 CCDC33 CCDC80 CCN1 CCN2 CCT2 CCT3 CCT5 CCT6A CCT7 CCT8 CD109 CD151 CD200 CD44 CD47 CD55 CD59 CD63 CD81 CD82 CD9 CD99 CDC42 CDCP1 CDH11 CDH13 CDH2 CEP350 CEP89 CFAP100 CFL1 CISD2 CKAP4 CKM CLEC11A CLIC1 CLIC4 CLSTN1 CLTA CLTC CLTCL1 CLU CNOT3 CNP COL11A1 COL12A1 COL14A1 COL15A1 COL18A1 COL1A1 COL1A2 COL2A1 COL3A1 COL4A1 COL4A2 COL5A1 COL5A2 COL6A1 COL6A2 COL6A3 COLGALT1 COMP COPA COPB2 CORO1C COTL1 COX4I1 COX7C CPA4 CPNE4 CPS1 CPXM1 CREBRF CRISPLD2 CRTAP CSPG4 CSRP1 CST3 CTHRC1 CTNNA1 CTNNB1 CTNND1 CTSB CTSL CWF19L2 CXCL1 CXCL6 CYB5R3 CYBRD1 CYFIP1 CYTH3 DARS1 DBN1 DCN DCTN1 DDOST DDX54 DKK1 DLD DLST DMBT1 DNAJB11 DNAJC5 DOCK7 DOK1 DPP4 DPYSL2 DPYSL3 DROSHA DSP DYNC1H1 DYNC1LI1 ECM1 EDIL3 EEF1G EEF2 EFEMP1 EFEMP2 EGFR EIF2S1 EIF3C EIF3H EIF3I EIF3L EIF4A1 EIF4B EIF4H ELOB EME1 EMILIN1 EML4 ENG ENO1 ENO3 EPB41L2 ERO1A EZR F3 F9 FABP1 FAP FBLN1 FBLN2 FBN1 FBN2 FCGBP FGD6 FKBP10 FKBP11 FKBP1A FLNA FLNB FLNC FLT1 FN1 FSCN1 FSTL1 FSTL3 FUCA2 G6PD GAA GALK1 GANAB GAPDH GARS1 GATAD2B GDI2 GFPT1 GFPT2 GJA1 GLB1 GLIPR2 GLUD1 GNA14 GNAI2 GNAS GNAT1 GNB1 GNB2 GNG12 GOT1 GPC1 GPC6 GPX1 GPX3 GRAMD2B GSTM3 GSTO1 GSTP1 GYS1 H1-2 H1-5 H2BC13 H3C15 H4C1 HADHA HADHB HAS2 HBE1 HGF HLA-C HLA-G HMGA2 HNRNPA0 HNRNPA2B1 HNRNPK HOOK2 HPR HPX HRAS HRG HSD11B1 HSP90AA1 HSP90AB1 HSP90B1 HSPA1B HSPA5 HSPA6 HSPA8 HSPA9 HSPB1 HSPD1 HSPE1 HSPG2 HTRA1 HYOU1 IARS1 ICAM1 IGF2 IGF2R IGFBP2 IGFBP3 IGFBP4 IGFBP5 IGFBP6 IGFBP7 IGSF8 IL1RAP ILK IMMT IMPDH2 INHBA INS IPO5 IQGAP1 ISLR ITGA1 ITGA2 ITGA3 ITGA4 ITGA5 ITGAV ITGB1 ITGB3 ITGB5 ITPR3 IWS1 JAK1 JUP KIAA2012 KIT KLC3 KPNB1 KPTN KRAS LAMA1 LAMA2 LAMA4 LAMA5 LAMB1 LAMC1 LARS1 LCK LDHA LDHB LEFTY1 LGALS1 LGALS3BP LIN7C LMAN1 LMAN2 LMCD1 LMNA LOX LOXL2 LOXL3 LRP1 LRP8 LRRC53 LRRC59 LTBP1 LTBP2 LTF LUM M6PR MACF1 MAD1L1 MAN2A2 MANBA MAP2K6 MAP4 MAPRE1 MARCKS MARCKSL1 MARVELD2 MASP1 MATN2 MDH1 MDH2 MDK ME1 MELTF MFAP2 MFGE8 MGAM MIF MLF1 MME MMP14 MMP2 MRC2 MSN MST1 MTCL3 MTHFD1L MVP MYH10 MYH13 MYH14 MYH9 MYL1 MYL12A MYL6 MYO1B MYO1C MYOCD MYOF NAA50 NAMPT NANS NARS1 NCS1 NDRG1 NDUFB3 NECTIN2 NEFM NEGR1 NEUROD6 NIBAN1 NIBAN2 NID1 NID2 NLRP5 NMRAL1 NNMT NONO NOTCH2 NPTN NRG3 NRP1 NRP2 NT5E NUCB1 NUCB2 OLFML3 OTUB1 P3H1 P4HA1 P4HA2 P4HB PADI1 PAFAH1B1 PAICS PAPPA PAPSS2 PCDHGB6 PCF11 PCOLCE PCYOX1 PCYT1B PDCD6IP PDE4C PDGFRB PDIA2 PDIA3 PDIA4 PDIA5 PDIA6 PDLIM7 PEBP1 PEPD PFKP PFN1 PFN2 PGAM1 PGD PGK1 PGK2 PGM1 PHB1 PHB2 PHGDH PIGR PKM PLAUR PLEC PLOD1 PLOD2 PLOD3 PLS3 PLSCR3 PLXNB2 PON1 POSTN POU2F2 PPARD PPIA PPIB PPP1CC PPP2R1A PPP4R1 PRDX1 PRDX2 PRDX5 PRDX6 PREP PRKCSH PRSS23 PSAP PSAT1 PSMA1 PSMA4 PSMA5 PSMA6 PSMA7 PSMB1 PSMB2 PSMB6 PSMB7 PSMC1 PSMC3 PSMC4 PSMC5 PSMC6 PSMD1 PSMD12 PSMD13 PSMD2 PSMD3 PSMD6 PSMD7 PTDSS1 PTGFRN PTK7 PTPN23 PTX3 PURB PXDN PYGL QSOX1 RAB10 RAB11A RAB18 RAB1A RAB23 RAB2A RAB35 RAB5A RAB5B RAB5C RAB6B RAB7A RAC1 RACK1 RALGAPA1 RAN RAP1B RBP4 RCN1 RDX RECK RETN RETREG1 RFTN1 RGPD1 RGS19 RHOA RHOQ RNASE4 RNH1 RNPEP RPAIN RPL10A RPL12 RPL17 RPL18 RPL18A RPL19 RPL24 RPL28 RPL3 RPL35A RPL4 RPL6 RPL7 RPL7A RPLP2 RPN1 RPN2 RPS11 RPS13 RPS14 RPS19 RPS2 RPS20 RPS28 RPS3 RPS3A RPS6 RPS8 RPS9 RPSA RRAS RRAS2 RRBP1 RTCB RTN4 RUVBL2 S100A10 S100A11 S100A13 SAA4 SAMD1 SAR1A SDC4 SDF4 SEC22B SELL SEMA3C SEPTIN7 SERPINE1 SERPINE2 SERPINF1 SERPING1 SERPINH1 SET SFN SFXN1 SH3BGRL3 SLC16A1 SLC16A3 SLC1A5 SLC29A1 SLC2A1 SLC39A14 SLC39A7 SLC3A2 SLC44A2 SLC7A5 SNAP23 SND1 SNRPD3 SNX5 SOD1 SPACA7 SPARC SPATA33 SPEN SPG11 SPOCK1 SPON2 SPTAN1 SPTBN1 SQOR SRM SRPRB SRPX SRPX2 SRSF1 ST6GAL2 STC2 STMN1 STOM SULF1 SULF2 SUPT16H SUPT5H TAGLN TAGLN2 TALDO1 TCP1 TERF2IP TF TFG TFPI2 TFRC TGFBI TGM2 THBS1 THBS2 THBS3 THY1 TIMP1 TIMP2 TKFC TKT TLN1 TMED9 TMEM109 TMEM11 TNC TNFAIP6 TNFRSF12A TNPO1 TOGARAM2 TOR1AIP2 TOR3A TP53BP2 TPI1 TPM3 TPM4 TPP2 TPT1 TRIP11 TSPAN6 TSPAN9 TTC5 TTYH3 TUBA1C TUBA4A TUBB TUBB3 TUBB4B TUFM TXN TXNDC17 TXNDC5 UAP1 UBA1 UBA52 UBE2J1 UBE2M UBE2V2 UCHL1 UGDH UGGT1 UGP2 UNC13B UQCRC2 USP14 USP7 VAMP3 VAPA VCAN VCL VCP VEGFC VIM VPS13B VPS35 WARS1 WDR1 WDR11 WDR13 WDR97 WNT5A XDH XPO1 XRCC6 XYLT1 YARS1 YWHAB YWHAE YWHAG YWHAH YWHAQ YWHAZ ZBTB18 ZBTB7A ZFP30 ZFP82 ZNF148 ZNF326 ZNF512B ZNF608 ZNF732 ZYX
Column: Table2.XLSX-Protein_Quant-Gene_name
Caption: Click here for additional data file

Paper: PMC10176095
